Paper: PMC8908966
Gene lists read by software from the paper's tables and supplementary files (Rummagene). Names were converted to human gene symbols, whatever the organism studied; row order is not kept.

Column: fendo-13-847611.nxml--Enzyme
Caption: KYNA exerts its anti-glutamatergic effect (90). The characteristics of KYNA receptors are summarized in **Table 2**  The characteristic of KYNA receptorNMDAKainateCHRNA7GPR35AHR
Genes (8): AADAT, IDO1, KMO, KYAT1, KYAT3, TDO2, TPH1, TPH2
